Paper: PMC10285397
Gene lists read by software from the paper's tables and supplementary files (Rummagene). Names were converted to human gene symbols, whatever the organism studied; row order is not kept.

Column: DataSheet_1.pdf-1-Gene
Caption: SNPs, while others were eliminated. Details of the SNP screening process are presented in **Supplementary Table 1**  Click here for additional data file
Genes (19): UBE2E3, TYK2, ERAP1, NKX2-3, INAVA, GPR35, NOS2, RUNX3, CARD9, FCGR2A, HLA-B, IL23R, SULT1A1, GPR65, IL6R, SH2B3, ZMIZ1, TRIM10, PCP4

Column: DataSheet_1.pdf-2-FCGR2A
Caption: SNPs, while others were eliminated. Details of the SNP screening process are presented in **Supplementary Table 1**  Click here for additional data file
Genes (5): NOS2, ERAP1, UBE2E3, HLA-B, TRIM10

Column: DataSheet_1.pdf-3-Gene
Caption: SNPs, while others were eliminated. Details of the SNP screening process are presented in **Supplementary Table 1**  Click here for additional data file
Genes (13): POMC, HHIP, CAPZB, SFRP4, FAM3C, TCF7L1, CKAP5, ZBTB38, WNT16, CCDC170, RERE, MANBA, CDK5

Column: DataSheet_1.pdf-4-LRP5
Caption: SNPs, while others were eliminated. Details of the SNP screening process are presented in **Supplementary Table 1**  Click here for additional data file
Genes (6): SBNO2, PDHX, SMAD3, ZNF460, BAZ1A, CYP19A1

Column: DataSheet_1.pdf-14-RP11-415K20_2
Caption: SNPs, while others were eliminated. Details of the SNP screening process are presented in **Supplementary Table 1**  Click here for additional data file
Genes (8): SFRP4, LRP5, WNT16, TCF7L1, CKAP5, CCDC170, FAM3C, RERE
